Paper: PMC10650992
Source: Rummagene, which extracts columns of genes from supplementary tables. Genes are given as human symbols even where the study used another organism, and not in the table's order.

Column: ppat.1011759.s003.docx-0-Gene
Caption: tumor necrosis factor α (TNFα) converting enzyme or TACE) show the highest expression levels (**S1 Table**)  Transcript levels of ADAM family members in hepatoma cells and primary human hepatocytes (PHH).Reads per kilobase of transcript per million reads mapped (RPKM) showing transcript levels for several genes belonging to the ADAM family, highlighting in bold the data corresponding to ADAM10 and ADAM17. Higher expression values were detected for ADAM10 compared to ADAM17 [58].(DOCX)  Click here for additional data file
Genes (7): ADAM10, ADAM11, ADAM12, ADAM15, ADAM17, ADAM18, ADAM19
